Paper: PMC10888198
Gene lists read by software from the paper's tables and supplementary files (Rummagene). Names were converted to human gene symbols, whatever the organism studied; row order is not kept.

Column: genes-15-00219.nxml-Table_1-Gene
Genes (12): ATM BARD1 BRCA1 BRCA2 BRIP1 CDH1 CHEK2 PALB2 PTEN RAD51C RAD51D TP53
